Paper: PMC9949374
Gene lists read by software from the paper's tables and supplementary files (Rummagene). Names were converted to human gene symbols, whatever the organism studied; row order is not kept.

Column: fimmu-14-1112257.nxml--gene
Caption: in all of these subjects (Figure 3D), independently of their classification and CADD values (**Table 6**)  Results of C5b-9 formation test in family members who carry variants not segregating with the diseaseCFICFBC5CFHR2102%117%93%CFHR4Overall
Genes (5): C5 CFB CFHR2 CFHR4 CFI
